Paper: PMC8945365
Source: Rummagene, which extracts columns of genes from supplementary tables. Genes are given as human symbols even where the study used another organism, and not in the table's order.

Column: biomedicines-10-00714.nxml--RA_with_PD
Caption: output, selected component PC1 with loading structure >0.5 are shown for all disease groups (**Table 3**)  PC loadings for disease groupsPC1PDGF subunit BCD84SCFBOCCXCL1PD-L2MERTKVEGFDVSIG2MMP7THBS2BNPPIgRPARP-1HO-1hOSCARCD4CCL17IL-17DDECR1FABP2GDF-2RAGESORT1PGFADAM-TS13CCL3FGF-21HB-EGFTHPOSLAMF7LEPDkk-1TFAGRPIL-1raNEMOTNFRSF13BPAR-1PSGL-1IL16DCNHSP 27PAPPASOD2TNFRSF11ATMLPLFGF-23GLO1SPON2SRCCTRCIL1RL2IL-27PRSS27BMP-6IL18TIE2SERPINA12ANGPT1STK4ITGB1BP2RENPRELPIL6GHGIFCTSL1TGM2TNFRSF10AXCL1TRAIL-R2PTX3LOX-1KIM1CD40-LIgG Fc receptor II-bGTCA5AMARCOHAOX1IDUAAMBPPRSS8MMP12Gal-9CEACAM8ADMFSACE2IL-4RA
Genes (71): ACE2 ADAMTS13 ADM AGRP AMBP ANGPT1 BOC CA5A CCL17 CCL3 CD40LG CD84 CEACAM8 CTRC CTSL CXCL1 DCN DECR1 FABP2 GLO1 HAO1 HAVCR1 HMOX1 IDUA IKBKG IL16 IL17D IL18 IL1RN IL27 IL36R IL4R IL6 ITGB1BP2 KITLG LEP LPL MARCO MERTK MMP12 MMP7 NPPB PAPPA PARP1 PDCD1LG2 PGF PRELP PRSS27 PRSS8 PTX3 REN SELPLG SERPINA12 SLAMF7 SOD2 SORT1 SPON2 SRC STK4 TEK TF TGM2 THBS2 THPO TNFRSF10A TNFRSF10B TNFRSF11A TNFRSF13B VEGFD VSIG2 XCL1

Column: biomedicines-10-00714.nxml--Unnamed_4; biomedicines-10-00714.nxml--Unnamed_7
Genes (72): ACE2 ADAMTS13 ADM AGRP AMBP ANGPT1 BOC CA5A CCL17 CCL3 CD4 CD40LG CD84 CEACAM8 CTRC CTSL CXCL1 DCN DECR1 FABP2 GLO1 HAO1 HAVCR1 HMOX1 IDUA IKBKG IL16 IL17D IL18 IL1RN IL27 IL36R IL4R IL6 ITGB1BP2 KITLG LEP LPL MARCO MERTK MMP12 MMP7 NPPB PAPPA PARP1 PDCD1LG2 PGF PRELP PRSS27 PRSS8 PTX3 REN SELPLG SERPINA12 SLAMF7 SOD2 SORT1 SPON2 SRC STK4 TEK TF TGM2 THBS2 THPO TNFRSF10A TNFRSF10B TNFRSF11A TNFRSF13B VEGFD VSIG2 XCL1
